Paper: PMC5017718
Gene lists read by software from the paper's tables and supplementary files (Rummagene). Names were converted to human gene symbols, whatever the organism studied; row order is not kept.

Column: pone.0162643.s014.docx-0-
Caption: If hatching date was included, caterpillar biomasses of all periods considered increased local recruitment (**S12**)  Modelling results for local recruitment of the willow tit in relation to available caterpillar biomass.Modelling results for local recruitment of the willow tit (Poecile montanus) survival examining the effects of available caterpillar biomass (BM1 = during ages 0–18; BM2 = during ages 8–13; BM3 = during ages 18–25). The models also include HD = the centred hatching date, DC = distance to the center of the study area, MASS = mass, DEN = density, + additive effects, *interaction and variable name2 = quadratic effect of the variable. QAIC is scaled with ĉ = 1.03. Model parameters for survival include also the intercept and age, and for recapture rates the intercept and time, but model names include only the covariates to increase readability.(DOCX)  Click here for additional data file
Genes (6): ATP5PF, F2, F3, F5, F7, F8

Column: pone.0162643.s012.docx-0-INT
Caption: intervals for local recruitment. The scale changes between rows. Parameter coefficients are presented in S7–**S10**  Regression coefficients of the top models describing great tit local recruitment in relation to hatching date.The regression coefficients (SE) for the top models (Delta QAICc <2) describing local recruitment of the willow tit in relation to centred hatching date from S3 Table. Coefficients are presented in the logit scale. Variables that had confidence intervals that do not include zero are in bold.(DOCX)  Click here for additional data file
Genes (5): DCX, FBN1, HDAC2, HTT, RENBP

Column: pone.0162643.s009.docx-0-Variable
Caption: recruitment of great tits showed a quadratic relationship with synchrony (S2, S4, S5 and **S7**)  Regression coefficients on the top models describing great tit local recruitment in relation to synchrony.The regression coefficients (SE) for the top models (Delta QAICc <2) describing local recruitment of the great tit in relation to synchrony from S5 Table. Coefficients are presented in the logit scale. Variables that had confidence intervals that do not include zero are in bold.(DOCX)  Click here for additional data file
Genes (8): A4GALT, DCX, FBN1, HDAC2, HTT, INTU, RENBP, SYN2

Column: pone.0162643.s016.docx-0-Unnamed_0
Caption: date was included, caterpillar biomasses of all periods considered increased local recruitment (S12 and **S14**)  Regression coefficients of the top models describing willow tit local recruitment in relation to caterpillar biomass.The regression coefficients (β) and SE for models describing local recruitment of the willow tit derived from models F1, F2 and F3 in S12 Table. Coefficients are presented in the logit scale. Variables that had confidence intervals that do not include zero are in bold.(DOCX)  Click here for additional data file
Genes (6): DCX, FBN1, HDAC2, HTT, INTU, RENBP

Column: pone.0162643.s011.docx-0-Variable
Caption: with the best model with hatching date (S6 Table). Nevertheless, its impact remained small (**S9 Table**)  Regression coefficients of the top models describing great tit local recruitment in relation to synchrony.The regression coefficients (SE) for the top models (Delta QAICc <2) describing local recruitment of the willow tit in relation to synchrony from S6 Table. Coefficients are presented in the logit scale. Variables that had confidence intervals that do not include zero are in bold.(DOCX)  Click here for additional data file
Genes (7): DCX, FBN1, HDAC2, HTT, INTU, RENBP, SYN2
